Gene lists read by software from the paper's tables and supplementary files (Rummagene). Names were converted to human gene symbols, whatever the organism studied; row order is not kept.

Genes (6): ERCC2, ERCC3, ERCC5, ERCC8, USP7, UVSSA
Column: 13023_2016_408_MOESM2_ESM.xlsx-Feuil1-Gene

Paper: PMC4804614
